Paper: PMC9669577
Gene lists read by software from the paper's tables and supplementary files (Rummagene). Names were converted to human gene symbols, whatever the organism studied; row order is not kept.

Column: Table_1.XLSX-Hoja1-Number
Caption: 4 patients with typical lesions of usual interstitial pneumonia/idiopathic pulmonary fibrosis (UIP/IPF) were studied (**Supplementary Table 1**)  Clinicopathological characteristics of the controls used. Four controls were taken from IPF biopsies and 7 control from normal lung present in segmentectomies due to pneumothorax  Click here for additional data file
Genes (8): C5, C4A, EIF5B, ATP5IF1, C6, C2, C3, C7

Column: Table_6.XLSX-Hoja1-IPFs_vs_CONTROL; Table_6.XLSX-Hoja1-COVID_vs_CONTROL
Caption: there was a higher expression in COVID-19 samples, indicating more fibrogenesis in COVID-19-associated DAD (**Supplementary Table 6**)  Common genes differentially expressed in COVID-19 and IPF/UIP samples when compared with normal samples  Click here for additional data file
Genes (40): AKT1, AMOTL1, COL3A1, PTPN12, TEK, CCL13, PC, SERPINF1, BAX, PECAM1, CXCL12, IGF1, CDH5, SPOPL, PLTP, COL14A1, TXNDC5, TRADD, CD209, MAF, COX7C, SYK, COL1A1, COL1A2, IRF4, KDR, LTB, FLI1, RAC2, AP2S1, MMP7, TNFRSF17, COL6A3, COL7A1, GAB1, NOTCH4, SSR4, TJP1, FLT1, LAMTOR4
